Paper: PMC7888299
Gene lists read by software from the paper's tables and supplementary files (Rummagene). Names were converted to human gene symbols, whatever the organism studied; row order is not kept.

Column: fcvm-07-604826.nxml--Variables
Caption: in control group and in MS group pre- and post-PMC are presented in Appendix 2–**4**  Levels of soluble factors in control group and study group post-PMCGrowth factorsGM-CSFG-CSFVEGFFGF basicPDGFProliferative factorsIL-2IL-7IL-15ChemokinesCXCL10CCL2CCL3CCL4CCL11CCL5IL-8CytokinesTNF-αIL-10IL-5IL-9IL-1 βIL-6IL-12p70IL-17IFN-γIL-1raIL-4IL-13
Genes (18): CCL11, CCL2, CCL3, CCL4, CCL5, CXCL10, IL10, IL13, IL15, IL17A, IL1RN, IL2, IL4, IL5, IL6, IL7, IL9, VEGFA
